Source: Rummagene, which extracts columns of genes from supplementary tables. Genes are given as human symbols even where the study used another organism, and not in the table's order.

Genes (102): ADAM12, ADAMTS13, ADGRG5, AFF2, AGT, ALDH2, AMIGO2, ANKRD44, ANPEP, ATRNL1, BTC, C1QTNF6, C9, CALCRL, CAMSAP3, CCBE1, CD22, CDKL5, CGREF1, CHD5, CLDND2, CLPSL2, CLSTN2, COL1A1, CPEB1, CPXM1, CREB3L1, CRLF1, CRY1, CRYBG3, DBNDD2, DDR2, DTWD2, EMP2, EPHB6, ERBB3, FFAR4, FGFR2, FST, GDF11, GFPT2, GPSM2, GRIA2, HECTD2, IL1RAP, IQGAP2, ITGAL, JAML, KCNQ4, KHDRBS3, LAMC3, LAYN, LGALS9, MC5R, MCC, MOCOS, MSX1, NREP, NUP210, OSBPL3, P2RX6, P2RY1, P4HA3, PAPPA2, PAPSS2, PDGFRA, PDLIM3, PDZD9, PHTF2, PLLP, REV1, ROR1, RXRG, SDR16C5, SELENOM, SEMA4A, SIGLEC1, SLC30A4, SPON1, SRD5A1, STC2, TACC1, TCEAL9, TENT5C, TMTC3, TNFAIP6, TTC39B, UAP1, UBD, UBE2QL1, UCP3, UHMK1, USP37, VASH2, VEGFD, VGLL3, VIPR2, WDR17, WNT5B, XAF1, XYLT1, ZNF662
Column: 12863_2022_1054_MOESM3_ESM.docx-0-Gene_Symbols
Caption: and males in three groups (Lean, intermediate and obese groups) using the limma package, 1**3**  Additional file 3: Table S3. The results of differentially expressed genes (DEGs) analysis for the obese group

Paper: PMC9086418
